Paper: PMC5880792
Source: Rummagene, which extracts columns of genes from supplementary tables. Genes are given as human symbols even where the study used another organism, and not in the table's order.

Column: 13568_2018_582_MOESM1_ESM.docx-0-Construct_name
Caption: The starting strain ∆YLR**1**  Additional file 1. Additional tables and figures
Genes (5): C2, C12orf57, C6, C9, C5
